Source: Rummagene, which extracts columns of genes from supplementary tables. Genes are given as human symbols even where the study used another organism, and not in the table's order.

Genes (11): MET, NRAS, KRAS, ALK, BRAF, ERBB2, MAP2K1, EGFR, ROS1, TP53, PIK3CA
Column: Data_Sheet_1.xlsx-Sheet1-Gene
Caption: in which identified alterations are of diagnostic, predictive, prognostic, or research-related significance in NSCLC (**Supplementary Material**)  Click here for additional data file

Paper: PMC8236629
